Gene lists read by software from the paper's tables and supplementary files (Rummagene). Names were converted to human gene symbols, whatever the organism studied; row order is not kept.

Genes (8): BAP1, KDM5C, PBRM1, PIK3CA, PTEN, SETD2, TP53, VHL
Column: fped-06-00016.nxml--Gene
Caption: Approximately **1**  Frequently mutated genes in clear cell renal cell carcinoma (16, 21, 23)VHLPBRM1SETD2BAP1KDM5CmTORPTENPIK3CATP53TCEB1 (ELOB)

Paper: PMC5811471
